Paper: PMC4795653
Gene lists read by software from the paper's tables and supplementary files (Rummagene). Names were converted to human gene symbols, whatever the organism studied; row order is not kept.

Column: pone.0150758.s007.docx-0-Gene_Name
Caption: **S1 Table**  Primers used for gene screening by quantitative RT-PCR.(DOCX)  Click here for additional data file
Genes (36): BDNF BEST1 CACNB2 CLDN19 CNTF COL8A1 CRX CRYAB CTSD DCT GAPDH GPNMB ITGAV ITGB5 ITGB8 KRT18 KRT8 LHX2 LRAT MERTK MITF MKI67 OTX2 PMEL RDH10 RPE65 SERPINF1 SLC16A12 SLC16A3 SLC16A8 SLC24A5 SLC39A12 SMAD6 TRPM3 TYR TYRP1
